Paper: PMC11150407 (part 2 of 37)
Gene lists read by software from the paper's tables and supplementary files (Rummagene). Names were converted to human gene symbols, whatever the organism studied; row order is not kept.

Column: 41467_2024_48953_MOESM6_ESM.xlsx-Table_S3-2-Unnamed_73
Genes (40): ADAR, AKR1B10, AMIGO2, ATP6V1F, B3GNT3, BTG1, CAV1, CD14, CD44, CLIP2, COX6B1, CROT, CSRNP2, CSRP1, ENDOD1, G0S2, GRK2, HADH, HAO2, LDHC, MAP3K20, MEF2C, PDK3, PECAM1, PEX7, PTPRR, PTRH2, RANBP1, REG1A, RRM2B, SIRT1, SLC7A2, SLC7A5, SORBS1, STIP1, TOP2A, TPD52, TSG101, UAP1, UBE2E1

Column: 41467_2024_48953_MOESM6_ESM.xlsx-Table_S3-2-Unnamed_74
Genes (40): ACAA1, ADA, ADAM23, ADIPOR1, ATP6V1C1, ATXN1, BTG2, CASP10, CASP8, CD63, CDC42BPA, CDKN2C, CLIP1, CSAD, CX3CL1, DBI, DHRS7, DLD, DNAJC3, F2RL2, FADS2, FOS, GNGT1, GPR19, GYPC, IER3, ITGB3, LDHA, LRRC15, MLF1, NPM1, PDP1, PEX6, PGAM2, PSMA6, RAPGEF3, RPA2, SECTM1, TMEM164, TMPRSS3

Column: 41467_2024_48953_MOESM6_ESM.xlsx-Table_S3-2-Unnamed_75
Genes (40): ACAA1, ALDH18A1, AREG, CAB39L, CD44, CD48, COPB2, CSRP2, CTSL, CTTN, DECR1, DNM1L, ECM1, EFHC1, FABP4, FPR1, HADHB, KLK3, KLKB1, MAP4K1, MKNK1, PDGFC, PICK1, PRMT5, RIPK2, RPA3, RRAD, RSL1D1, SERPINA6, SERPINB8, SGK1, SLC7A11, SNAP91, SSR1, TRIM5, UGCG, UMPS, VAV2, WASL, YWHAH

Column: 41467_2024_48953_MOESM6_ESM.xlsx-Table_S3-2-Unnamed_76
Genes (39): BCKDHB, BDH2, BTG1, CALR, COL4A1, COPB1, CROT, CSF2RA, CYB5R1, ECM2, ERO1A, F3, GAA, GNAI1, GPX1, GTF2A2, HNF4A, HRG, IDS, LPIN1, MKNK2, PAOX, PHGDH, PLIN2, PSMA7, RIPK2, RPA1, RPA2, SEC14L2, SERPINA5, SMARCC1, SOCS3, SPTA1, STAT1, STK39, TAOK2, TGFBR2, TIMP1, ZNF112

Column: 41467_2024_48953_MOESM6_ESM.xlsx-Table_S3-2-Unnamed_77
Genes (38): ABHD4, ACVR2A, ADAM12, ARF4, CASP1, CDKN2A, CIT, CLIC3, CSF2RB, CTSH, DMC1, ELOVL5, ESYT1, EXOC2, FSTL1, GNAI2, GOSR2, GPX3, GTF3C5, HADHA, HSP90AA1, IDI1, KIF1B, LLGL1, MAP7, NFIL3, PRKACA, PSMA4, PYGB, RIPK1, SEC14L1, SLC29A2, SOCS1, SPSB1, TENM2, TOR1AIP2, TRAIP, TTPA

Column: 41467_2024_48953_MOESM6_ESM.xlsx-Table_S3-2-Unnamed_78
Genes (40): ANXA1, ARF6, BCAR3, BTG2, CAPG, CBL, CCR7, CD36, CD44, CKS2, CTNNA1, CTSC, CTSS, DNAJB9, EIF4E, ELL, ELOVL2, ELOVL5, FOSB, GPAM, HMGCS2, HNRNPA2B1, ICA1, IFNGR1, MARK2, NDUFAB1, NF2, NNT, PCK1, PYGL, RIPK2, SERPINA1, SHC1, SORBS1, SPC24, STAT2, TGFA, TGFBR3, TIMP1, UGT2B17

Column: 41467_2024_48953_MOESM6_ESM.xlsx-Table_S3-2-Unnamed_79
Genes (40): ACRV1, ACVR1B, ATP5PO, CD38, CENPA, CKS1B, COL3A1, CPQ, DHRS3, DYNC1H1, EEF1AKMT1, EGLN3, FSTL3, GCH1, HRAS, HSD11B1, HTATIP2, IFNGR2, JUN, LYN, MAP7, MEFV, METTL3, NDUFAB1, NPR2, NR1I2, NUDT21, PDHA1, PDLIM5, PER1, PLA2G12A, PSMA2, RAB22A, RCE1, RPS27L, SORBS3, SVIL, TACC3, TPD52, WARS1

Column: 41467_2024_48953_MOESM6_ESM.xlsx-Table_S3-2-Unnamed_80
Genes (39): CCDC106, CCL7, CCNE1, CD37, CDK1, CETN2, CLCN3, COL11A1, CYB5B, DAB2, DLD, ELOVL5, F2RL1, FOS, GSTM1, GYS1, H2AX, HBQ1, HMGCS1, IFNGR2, LPCAT3, MYBPH, NQO1, NRP1, PARP9, PKLR, RAB3GAP1, RAC2, RIPK1, SLC7A11, SOD1, STAT2, STAT4, STC2, TFCP2L1, TIMP2, TMPRSS6, TPD52, XPOT

Column: 41467_2024_48953_MOESM6_ESM.xlsx-Table_S3-2-Unnamed_81
Genes (39): ANGPTL4, CAMK4, CD59, CDKN1B, CLN5, CTSE, CYP4A11, CYP7A1, DHRS2, ECM1, ELOVL5, ELOVL6, F2, FCER1G, FKBP1B, FOS, GP1BA, GPX3, HBEGF, HLA-DQA1, HMOX1, ID1, KLK8, LDLRAP1, MAPRE1, MMP2, MPP2, NANP, NCAPD2, NDUFAB1, NGF, OAT, PGAM2, PROZ, PSMA3, SOD2, SSR1, SUPT4H1, TFCP2L1

Column: 41467_2024_48953_MOESM6_ESM.xlsx-Table_S3-2-Unnamed_82
Genes (40): ADORA2B, ADRM1, AHCY, ALMS1, ARL4A, C8A, CBR1, CD36, CD44, CKS2, CLIC2, CROT, DNAJB9, F3, FABP3, FARP1, GAA, GPX4, HCLS1, HINT1, IKBKG, INMT, LEPR, LMAN1, MPZL2, MRPL40, NDST3, NFYC, P2RY14, PPARG, PRIM2, PSMA1, RFC4, SERPINA10, SLC25A17, SNX24, TGFB1, TIAM1, TIMM9, TXNIP

Column: 41467_2024_48953_MOESM6_ESM.xlsx-Table_S3-2-Unnamed_83
Genes (40): APEX1, ATP5PO, CACYBP, CD47, CD48, CDKN1C, CHKA, CMPK2, CTSD, CTSV, DHCR24, EIF4E, ELOVL5, ERCC1, FH, FOS, GAL, GFRA1, GOLGA4, HBZ, LCK, LDHB, MKI67, MMP16, PDGFRB, PIM1, POLR1H, PPP2CB, PRELID3B, PSMG1, PTPRJ, RIT1, SERPINA6, SPCS3, STAT1, TNFRSF12A, TRIP10, TRIP13, TSC1, WASL

Column: 41467_2024_48953_MOESM6_ESM.xlsx-Table_S3-2-Unnamed_84
Genes (40): AP1G1, APLP1, ARG1, BAK1, BGN, BHLHE40, C8B, CANX, CAV1, CD40LG, CD47, CDKN1A, CDKN3, CENPA, COL4A2, COX5A, CTSC, DHRS2, DLD, DMTN, FABP5, GGH, GRHPR, GTF2F1, GTF2H1, GYS2, HBEGF, HSD11B1, KLK8, NPM1, RIT1, SERPINC1, SLC25A19, SLC67A1, SNAPC4, SOCS1, STAT2, TACC3, TUBD1, VAPA

Column: 41467_2024_48953_MOESM6_ESM.xlsx-Table_S3-2-Unnamed_85
Genes (40): A2M, AKAP13, ALDH1A3, ARG2, CAT, CCL13, CDKN1A, CFLAR, CTSF, DDIT3, DHRS3, F3, GCH1, IL33, ISOC1, KLK7, KLK8, MAST2, MOCOS, MRPS30, NFYB, NSDHL, PLIN2, PRPF31, PRRX1, PTGER2, PTGER4, RASA2, RPA1, RTP4, SCRN1, SERPINB2, SLC29A1, SNAPC5, TACR3, TCAP, TIMELESS, UGDH, VCAM1, XPO1

Column: 41467_2024_48953_MOESM6_ESM.xlsx-Table_S3-2-Unnamed_86
Genes (40): ACOX1, ADGRL2, ALOX15, ASNS, C1S, CCL11, CD14, CTSD, CXCR4, DDX10, DUSP14, EMP1, FABP6, FARP1, GCH1, HAO1, HBEGF, HCCS, HDGF, HSD11B2, ITGA10, LLGL2, MMD, MPP1, NELFCD, PCM1, PRSS36, PSMA4, PTGER2, PTGS2, RAD1, RPS6KA3, SNX14, STAT3, STEAP4, TKT, TPM4, TPST2, TRIB3, WRN

Column: 41467_2024_48953_MOESM6_ESM.xlsx-Table_S3-2-Unnamed_87
Genes (40): ACO2, ALDH1A1, ANGPTL4, ATXN1, CAPG, CCR8, CD44, CMPK1, COX5B, DPP4, F2, GCNT1, GSTO1, HSPA2, IDE, IFIH1, IL13RA1, MAP4K1, MAPRE3, MDH1, MGLL, MYBBP1A, NUSAP1, OGFR, OPHN1, PDE4B, PLCB1, PPP2R5B, PTAFR, RIT1, SERPINB5, SF3A1, SPC25, SRF, STAT4, TCEA1, TFPI2, TGFBI, TSPAN8, YWHAZ

Column: 41467_2024_48953_MOESM6_ESM.xlsx-Table_S3-2-Unnamed_88
Genes (39): AKR1C2, AP3S1, ARHGEF9, ATP5F1A, BIK, C8G, CDC5L, CDKN1B, CDKN2A, COX5A, CST7, DLC1, DMD, ERCC3, GP1BA, H2AX, HDGF, HSD17B14, IL18, KCNA3, NAMPT, NUSAP1, ORM1, PLIN2, PNPLA8, PSMA2, PSMA3, RYR1, SERINC1, SPATA6, SPCS3, SPTBN2, TJP3, TMED2, TMEM140, TMEM176A, WAS, WNT5A, ZYX

Column: 41467_2024_48953_MOESM6_ESM.xlsx-Table_S3-2-Unnamed_89
Genes (38): ABCC1, ADAM9, ALDH9A1, ARG1, ATP5F1B, BNIP3, CAPG, CD44, CDKN1A, CDKN1B, CDKN2B, CTF1, CTSO, DGCR8, F3, GAD1, HMGCR, INHA, KLF1, METAP1, OLR1, PDCD2L, PSMA3, PTGER3, PTGER4, RARS1, RHAG, RHOB, RICTOR, RPLP0, SERPINB2, SHE, SLC66A3, SPCS1, SRSF10, TPM2, USO1, USP18

Column: 41467_2024_48953_MOESM6_ESM.xlsx-Table_S3-2-Unnamed_90
Genes (38): ABCD3, ATP5F1C, BMPR1A, CAB39, CAMKK2, CANX, CASP9, CDKN1A, CMPK2, CXCR6, DSC1, ERRFI1, G0S2, G6PD, GPR3, ICOSLG, IKBKB, MAPK1, MGLL, MRPL23, NCS1, NR1H4, OASL, OAZ3, PRMT2, PRSS23, PTGER3, RABIF, RNF123, SPTAN1, TGFB1, TGFBR3, TJP3, TK2, TMEM176B, VCAM1, XPO1, XPOT

Column: 41467_2024_48953_MOESM6_ESM.xlsx-Table_S3-2-Unnamed_91
Genes (38): ACADM, ALDOA, ATL2, CRAT, CSRP1, CXCL12, DNAJA4, DSCC1, ELP1, ENPP1, F5, GINS2, GNAI3, GNMT, GP1BA, GSN, HLA-DMB, IL1A, IRF1, LAD1, MARCHF2, MCCC2, MVP, PCSK4, PELI1, PHLDA1, PSMB3, PTEN, PYGM, SEC31A, SF3A3, SLC25A28, SNX10, SRD5A3, SRPX, TCEA1, TMEM176B, YTHDC1

Column: 41467_2024_48953_MOESM6_ESM.xlsx-Table_S3-2-Unnamed_92
Genes (39): AGL, AIFM1, ATP7A, BCAP31, BMPR1B, CDKN1B, CHRNG, CITED2, COL5A2, CYP8B1, DDIT4, DSC3, F7, FMO1, GBE1, GPR132, HNF4A, IFIH1, IL1B, IMPA2, LDHC, LMAN1, MARCHF1, NFKBIA, NR6A1, PLAGL1, PRIM2, PRKAG1, PRSS23, PSMB2, RALBP1, SEMA3C, SLC66A2, STAB1, TLE3, TOMM40, WNT7A, WWP1, ZBTB10

Column: 41467_2024_48953_MOESM6_ESM.xlsx-Table_S3-2-Unnamed_93
Genes (38): ABCB11, AKAP12, AKR1C3, AP3S1, ARHGAP29, ATP6V1H, B3GAT3, BMP2, CDKN1A, CDKN1C, CELF2, CKB, CNTN1, COIL, CTSK, CXCR3, DCPS, DLAT, ERO1A, FOS, GNA14, HSD17B11, IDI1, IRF1, KDELR3, LAPTM5, MKI67, NAMPT, OLFML3, PDP1, PIGQ, PLOD1, PSMB8, SAMM50, SOD1, TAF13, TAP1, UBE2C

Column: 41467_2024_48953_MOESM6_ESM.xlsx-Table_S3-2-Unnamed_94
Genes (39): ACADM, ADAMTS1, ADRM1, AEN, ANXA9, B3GAT1, CCL19, CD86, CDC25A, CDKN1A, CLN8, COL5A1, DHX58, DMD, DNAJC3, DNM1L, EOMES, ERO1A, F8, FMO3, KCNQ2, LAMC1, LCK, MDH1, NOP56, NR1H4, OGFR, P2RY1, PGS1, PNRC1, PTPRD, RACK1, RAP1GDS1, RPTOR, STAB1, TBC1D30, TRAK2, TSC1, UNG

Column: 41467_2024_48953_MOESM6_ESM.xlsx-Table_S3-2-Unnamed_95
Genes (39): ACADL, AGR2, ANO1, ANXA9, ARHGDIA, CCT7, CD40LG, CLN6, COL16A1, COL4A2, CXCL10, CYLD, DCP2, DDB2, DHRS1, FAP, GBE1, HEXA, HLA-DMA, IL4R, IL6, MAOA, MID1, OLR1, PFKM, PHYH, PRP4K, PTGS2, PTPN21, RHD, RPS6KA3, SDHC, SH3GL2, SPTAN1, TAF12, TIMP3, TOPBP1, TRIM25, XPO1

Column: 41467_2024_48953_MOESM6_ESM.xlsx-Table_S3-2-Unnamed_96
Genes (39): AIFM1, AP2M1, ARHGAP27, CAT, CCL17, CCT5, CD40LG, CDK5R1, CDKN1A, CTNND1, CTSH, CXCL11, DAP, EIF4A3, ETFDH, FAS, GNMT, HMGCL, IFIH1, ING3, JAK1, JAK2, LIG3, MAPK9, MMP14, MYOZ1, NUDT4, PGK2, PHLDA1, PTK2B, PTPRM, RPA2, RRP12, SAP30, SDHD, SLC29A3, TMEM158, TRIM26, UNG

Column: 41467_2024_48953_MOESM6_ESM.xlsx-Table_S3-2-Unnamed_97
Genes (38): ADAM17, AGO2, ALDH1A1, APLP1, BMP2, BOLA2, BRDT, CD55, CDK5R1, CEBPB, COL5A3, DEPTOR, EHHADH, ENPP2, HBEGF, ICOSLG, IL6ST, ILF3, JAK2, MAP7, MAPK8, NCAN, NEXN, PGM3, PGRMC1, PIK3R3, PPIA, PPP1R8, PSMB8, SDHB, SERP1, TGFB1, TIMP1, TRIM21, TTR, TUBA4A, TUFM, XPO7

Column: 41467_2024_48953_MOESM6_ESM.xlsx-Table_S3-2-Unnamed_98
Genes (37): ABI1, ADIPOR2, ANKRA2, ATP1A3, ATP1B1, CD46, CD69, CDC25B, CDK2, CTSE, DLAT, DNAJB8, EIF4A2, F2RL1, GBE1, GINS2, GINS3, GNPDA1, GSN, ICOSLG, IL6, JAK2, MARCHF8, NAMPT, NEDD4, NUDT19, PSMB5, PTGR1, RPA3, RPS6, RPS6KA1, RRP12, RYR2, S100A1, TENT4A, TGFB1, TGFBI

Column: 41467_2024_48953_MOESM6_ESM.xlsx-Table_S3-2-Unnamed_99
Genes (34): AGL, ALDH9A1, ANGPTL4, CDKN1A, DHRS7, ECHS1, EIF1AX, FGA, GCNT2, GINS1, GTF2H1, H2AX, IL4R, INPPL1, IP6K1, ITGAV, KIF4A, KRT18, MLYCD, MSRB1, NAMPT, NUP58, PLOD1, PMP22, PPP2R1B, PSMB2, PUS1, RIOK3, RYR1, SAP30, SDHC, SQSTM1, TFAP2C, VLDLR

Column: 41467_2024_48953_MOESM6_ESM.xlsx-Table_S3-2-Unnamed_100
Genes (35): AHSP, C1QC, CA12, CD74, CKM, COL5A1, CXCR4, DPYD, EGFR, ENG, FADS1, GPAT4, HBZ, ILF2, LEFTY2, LFNG, LIG1, PRAF2, PTPRG, PYGM, RELA, SCG2, SDHA, SEC11A, SERTAD3, SLC29A1, SLC31A2, SLC7A1, TAF10, TMBIM6, TMT1B, TPST1, TSPO, TUBGCP6, UBE2S

Column: 41467_2024_48953_MOESM6_ESM.xlsx-Table_S3-2-Unnamed_101
Genes (36): ACADS, ACAT2, AGXT, ALDOA, ANGPTL3, ARL8A, C1QA, CD70, CDH8, CDK2, COPS5, CSF2, DKC1, EIF4A1, FADS2, GINS4, GYS1, HBEGF, HLA-DMA, HRAS, HUWE1, KALRN, KIF13B, LMO2, MREG, NUDT11, PPIB, RARS1, RPS6KA3, SERPINB2, SLC16A1, SSRP1, TGFBI, TKTL1, TPM3, UQCRQ

Column: 41467_2024_48953_MOESM6_ESM.xlsx-Table_S3-2-Unnamed_102
Genes (36): ABCD1, ABCD3, CA2, CD83, CDC25A, CDH6, CHRNG, COL16A1, CYP2E1, DBP, DCC, ERO1A, ETF1, FADS1, FGG, GAPDHS, GTF2H3, HIPK2, HRAS, ISCU, JAK2, KIF4A, NDST2, NRP1, PHYH, PRLR, RAC1, SEMA4D, SERPINC1, SHOX2, SLC16A1, SLC25A38, SNRPA, TGFB2, TPM2, TUBGCP5

Column: 41467_2024_48953_MOESM6_ESM.xlsx-Table_S3-2-Unnamed_103
Genes (35): ABCD2, ALAD, CDH4, CNTROB, CSF1, DLST, DONSON, FAH, FKBP14, G6PD, GTF2H5, MAPK1, MTMR10, NDST1, NPY1R, NR3C2, OSM, PACRG, PKP2, PPARD, PPIA, PTCD3, PTPN1, RACK1, RARA, RET, RHCE, RPS9, SLC67A1, TFAP2B, TFPI2, TNC, TSC2, VWF, WAS

Column: 41467_2024_48953_MOESM6_ESM.xlsx-Table_S3-2-Unnamed_104
Genes (36): AKAP12, APLNR, APRT, BATF, CAVIN1, CDH3, CEBPG, CRTAM, ERO1A, F2, FABP1, FADS1, FKBP4, GNAI2, GRK5, GSR, GUCY2D, HRAS, HSD17B11, KAZN, LDHA, MAD2L1, MSH2, NAA11, NPY1R, NUDT15, PLOD3, POLE3, PPP1R15A, ROCK1, SLC25A4, SLC31A1, TGFB2, TOMM22, XK, ZBP1

Column: 41467_2024_48953_MOESM6_ESM.xlsx-Table_S3-2-Unnamed_105
Genes (33): AHCY, AUH, BATF, BTG3, CAVIN2, CCNT1, CD80, CDC25A, CDH1, CKM, COX6A1, CSNK2A2, CXCL10, DDB2, DSC2, ERBB2, FBLN2, GEMIN4, GNAI3, GOSR2, GP1BA, ILF3, NCK1, NUDT12, OLFM1, PIGR, PLXNB2, PTPN2, SIDT2, SRSF3, STBD1, TAP2, TGFB1

Column: 41467_2024_48953_MOESM6_ESM.xlsx-Table_S3-2-Unnamed_106
Genes (34): ABCB1, AGRN, APLP2, BTG2, CA4, CDC25B, CRAT, CXCL11, CXCL12, CXCR4, CXXC1, ERCC1, F13A1, F3, FBXW7, GCNT2, IL4R, KATNB1, LRP10, MAPKAPK2, MIOS, NRAP, ODC1, OLFM1, PARP2, PDAP1, PHEX, PVR, SNRPG, TAP1, TIMM50, TNC, TTR, ZBTB16

Column: 41467_2024_48953_MOESM6_ESM.xlsx-Table_S3-2-Unnamed_107
Genes (34): ATXN1, AURKA, AXL, BTG2, CD74, CD86, CHRNB1, CPT2, CXCL12, CXCL13, DCTN1, DDB1, DIABLO, ELOVL3, HOXD11, HS3ST1, LIFR, MELK, MFN2, MLYCD, NOL3, PCLO, PLOD2, PTS, RAB31, RABIF, SLIT2, SRSF1, SRSF7, THNSL2, TNF, TUBA4A, YPEL5, ZBTB16

Column: 41467_2024_48953_MOESM6_ESM.xlsx-Table_S3-2-Unnamed_108
Genes (34): ABCG2, ABI1, AGRN, ATP1B3, CA12, CDKAL1, COPS5, CSF2, CYP17A1, F8, FBLN1, FGD4, FLNC, GAD1, GC, HERPUD1, IDUA, IRAG2, PDLIM5, PMPCA, PPIF, PPP2CB, PTGS2, RAB31, RAD51, RDH11, RRAD, SELENOS, SRSF2, TANK, TARDBP, TOP2A, TOR1B, UBE2S

Column: 41467_2024_48953_MOESM6_ESM.xlsx-Table_S3-2-Unnamed_109
Genes (33): ABCD1, ABI1, AURKA, BCL2L11, BTG1, CA6, CD59, CD83, CHRNA1, DMRT1, EDAR, FAS, IL6ST, KLF7, LOXL1, MAD2L1, MAGI2, MPI, NDUFV2, NUDT21, PCP4, PEA15, PPIA, PSMB8, RELB, SDHB, SERP1, SERTAD1, SLC25A37, STX4, TAP1, TGFB3, UBE2T

Column: 41467_2024_48953_MOESM6_ESM.xlsx-Table_S3-2-Unnamed_110
Genes (34): ABCD2, AKAP10, AKAP12, ARID4A, BRCA1, BUB1B, CAP2, CGRRF1, CHPF, CLU, CSF1, DHCR7, F9, FAH, FGD6, KLRD1, LOXL2, LY6E, MAP3K1, ME1, MTREX, MYH10, NDUFV1, NHP2, NUDT9, NUPR1, OSBP2, PKP3, SELENOP, SEPTIN4, TGFBRAP1, VCAM1, XDH, ZFP36

Column: 41467_2024_48953_MOESM6_ESM.xlsx-Table_S3-2-Unnamed_111
Genes (34): ALDH1L1, APLNR, APOC1, AURKA, CAVIN1, CCL2, CCND1, COX6A2, CXCL10, CXCR4, DEF6, EFNA5, FADS2, FBLN5, FKBP5, IDH1, IFI44L, JAM3, KIF5B, MARCHF6, MGMT, MTOR, NEDD9, ODC1, OLR1, PCNA, PF4, POLE4, PPIF, PSAT1, RAD52, RDH16, RPN1, SDHC

Column: 41467_2024_48953_MOESM6_ESM.xlsx-Table_S3-2-Unnamed_112
Genes (34): ATP6V0C, ATRX, CAVIN3, CD55, CD69, CD81, CEP250, COMP, CXCL11, DCT, DEGS1, DHCR7, ERCC4, FADS1, FKBP4, FOXO4, G6PC1, GPNMB, HAO2, HDDC2, HDLBP, HIRA, HMGB2, KCNH2, KIF4A, MSH5, NFYA, NUPR1, ONECUT1, PDCD4, RAB34, RNF19B, TSN, UCP2

Column: 41467_2024_48953_MOESM6_ESM.xlsx-Table_S3-2-Unnamed_113
Genes (33): ABLIM1, ADCYAP1, APOC3, ATP2B4, ATP6V0B, AURKB, CBR4, CCRL2, CPOX, D2HGDH, ERCC5, FLNA, FRK, HSPB1, IFI44L, JAK2, KLHL24, MAOA, MRE11, NT5E, ODC1, PAIP1, PLOD2, PLXNB1, PTPN6, RGS16, SIDT1, SLC28A2, SLC30A3, SQSTM1, TGFB2, TRAFD1, UQCRQ

Column: 41467_2024_48953_MOESM6_ESM.xlsx-Table_S3-2-Unnamed_114
Genes (32): AMD1, APOC2, CASP8, CCND1, CD36, CDH6, CLASP1, CNOT9, DENND5A, EGFR, F3, FAS, FOXO3, GOT2, GPD2, GPR65, GSR, IL6ST, IMPDH2, MAP3K1, PNRC1, POMC, RAB1A, RAF1, SLC27A2, SLN, SRSF1, TRAF1, UBE2N, USP8, YPEL1, ZNFX1

Column: 41467_2024_48953_MOESM6_ESM.xlsx-Table_S3-2-Unnamed_115
Genes (32): ATP2B1, BASP1, BRPF3, CASP9, CCND3, CD86, CELSR1, CLTB, DBF4, DHCR7, ERCC2, F11, FKBP2, FLNB, HIBCH, IDH2, KARS1, LAYN, MAPKAPK3, NT5E, PDCD1, PDCD4, PHLDA2, PTCD2, PURA, RELA, RGN, SAP30, SH2B1, SLC1A5, SNRPB, TRAFD1

Column: 41467_2024_48953_MOESM6_ESM.xlsx-Table_S3-2-Unnamed_116
Genes (32): ABCG4, AHR, ATRN, CAPN5, CDH2, CSF1, CSF3R, CXCL2, DAD1, DHCR7, F10, F2RL2, FAS, FKBP5, GCA, GCK, GUCY1A1, ISCU, KNTC1, KRT31, LAMP2, MAD2L1, MAP3K8, MYH11, NSD2, OXA1L, RHOT2, SLC1A1, SRSF2, UBE2D3, VDAC3, YWHAH

Column: 41467_2024_48953_MOESM6_ESM.xlsx-Table_S3-2-Unnamed_117
Genes (31): ANG, ATP6V1D, CASP6, CBR3, CD80, CRAT, CSF3, CTSV, DLG1, F10, GPC1, GSS, HACL2, LCLAT1, LDLR, LY6E, MYH10, PCNA, PKP1, PLXNB2, POLR1C, PPFIA4, PRRX1, PTPN6, PTTG1, RNF19A, SCNN1A, SLA, TJP1, TNP2, TYMS

Column: 41467_2024_48953_MOESM6_ESM.xlsx-Table_S3-2-Unnamed_118
Genes (32): CASP7, CBR1, CD69, CD82, CDH11, CIRSR, COL5A1, COX17, DCLRE1B, FAH, FBL, FKBP4, GPC4, H2BC3, KCNH1, KIF5B, MASP2, NDRG1, PCNT, PLCB4, POLR1D, PPP1R15A, PPP1R15B, PRKN, S100A4, SLC16A6, SLC1A4, SLIT2, STIP1, TFPI2, TSSK2, UBE2D1

Column: 41467_2024_48953_MOESM6_ESM.xlsx-Table_S3-2-Unnamed_119
Genes (31): ARHGEF12, ARPC2, AURKA, CASP4, CPT1A, CSF1, CXCL10, DNAJB1, ERCC3, GPC3, GPD2, GPR65, HR, IDUA, KCNH2, KMT5A, MSRB2, NFIB, NT5E, PINK1, PTPN6, RUVBL2, S100A9, SLC27A1, SMAD3, SRSF1, STEAP3, TGFBI, TNP1, TPM1, UQCRB

Column: 41467_2024_48953_MOESM6_ESM.xlsx-Table_S3-2-Unnamed_120
Genes (32): ADAM9, ARHGEF11, ASB13, C1QA, CAST, CCND3, CD80, CD86, CMPK2, DDX25, EPCAM, ERBB2, FDPS, FLNA, FRK, FSCN1, GAPDHS, GSTA3, HMGN2, HSDL2, HTRA2, KIT, MYCN, PCNA, PHLDB1, RGS16, SLC16A3, SLC1A4, SRSF2, TGIF1, TNF, USP1

Column: 41467_2024_48953_MOESM6_ESM.xlsx-Table_S3-2-Unnamed_121
Genes (30): ATP5MC3, AURKA, C1R, CA2, CCND2, CD82, CDH15, CELSR2, DLC1, EGFR, ERBB3, FAS, KIF22, KPNA2, MAP2K3, MSX1, NDUFV3, PCP4, PPARA, PRNP, RPS5, S100A4, SAMD9L, SCG3, SLC1A2, SLC1A5, SLC27A2, SYCP1, TAF9, UCP2

Column: 41467_2024_48953_MOESM6_ESM.xlsx-Table_S3-2-Unnamed_122
Genes (32): CAPN3, CASP2, CCND3, CD81, CLEC4A, COX7A2, ERCC8, FASTKD4, FBN1, FETUB, IGFBP3, MACROH2A2, MAP1B, MDH2, NEK7, PAPSS2, PDLIM3, PKP1, PLOD2, PPFIA4, PVR, RIGI, RNF31, RPS2, S100A9, SCNN1A, SLC1A5, SMAD3, SPP1, TBCD, TULP2, WDR1

Column: 41467_2024_48953_MOESM6_ESM.xlsx-Table_S3-2-Unnamed_123
Genes (31): AADAT, ABLIM1, AHR, ATP5MC1, AURKB, BNIP3L, CAPN9, CCND2, CMTR1, FST, HCLS1, HSP90B1, IDH1, KARS1, KIF23, PPARG, PPP1R15A, RAF1, RPS3, SCG5, SERPINC1, SLC1A4, SLC38A1, SLC39A8, SLIT3, SPR, TANK, TIMP3, TRAF1, TTK, VCL

Column: 41467_2024_48953_MOESM6_ESM.xlsx-Table_S3-2-Unnamed_124
Genes (31): ADAM8, ATP2C1, CASP3, CCND1, CD276, CHPF2, CKAP5, COX6A1, DENND2B, ELOVL5, FCN1, FLNA, GGA2, HDLBP, HR, IGFBP2, INHBA, MET, NTF3, ODF2, PLEK, PROS1, PTTG1, RGS16, RIGI, SPP1, TAF6, TXNL4A, UQCRH, UROS, YBX2

Column: 41467_2024_48953_MOESM6_ESM.xlsx-Table_S3-2-Unnamed_125
Genes (32): AGGF1, ATP5MC2, AUTS2, BCL2L13, BEST1, C1S, CD274, CD38, CELSR2, CST8, DENND5A, DGKA, DGKH, FEN1, FOXO3, GOT2, IDH3G, KIF22, KPNA2, NBN, NFKB1, NLRP3, NTRK3, POSTN, REEP1, SC5D, SCG3, SH3BP5, SLC16A7, SLC1A5, SSH2, VEZF1

Column: 41467_2024_48953_MOESM6_ESM.xlsx-Table_S3-2-Unnamed_126
Genes (31): ADSL, ARID5B, CANT1, COL17A1, CSE1L, CXCL14, DGKG, EGFR, FBLN1, FGF22, FLNB, FURIN, GOT1, IDH1, IGFBP4, KIFC3, MAP3K7, MAP3K8, MPC1, NDC80, NFKB2, NOP16, NRP1, PARP2, PDPN, PHF7, PLVAP, SLC30A1, STIL, TIMP1, YKT6

Column: 41467_2024_48953_MOESM6_ESM.xlsx-Table_S3-2-Unnamed_127
Genes (30): CDKN2B, COL6A3, COX15, CSF2, DLG1, ESRRA, FBXO34, GEM, GOT2, HAS2, HLA-DOB, IGFBP2, IGFBP3, IRS1, LDLR, MIX23, NASP, NDRG1, NDRG2, PAPSS2, PHF3, PRDM4, SLC39A6, SWAP70, TDRD7, TIMP2, USP1, USP11, ZFP36L1, ZNRF4

Column: 41467_2024_48953_MOESM6_ESM.xlsx-Table_S3-2-Unnamed_128
Genes (32): ABCF2, ARHGAP10, ATP6V1F, CASP1, CDKN1B, CLU, COL6A2, COMT, CPA2, G0S2, GCH1, GMPR2, GRM8, IGF2R, IL12RB1, INHBA, INSIG1, ISG15, ITGB3, KIF23, KIF5A, LAMP3, LSM2, NABP1, NASP, NOL8, NR4A3, PPP1R15A, RBBP7, RBBP8, SDCBP, ZFP36

Column: 41467_2024_48953_MOESM6_ESM.xlsx-Table_S3-2-Unnamed_129
Genes (32): ACTG1, B3GALT6, CCRL2, CDC42EP4, CDH13, CISH, CNDP2, CTPS1, CYC1, DGAT1, DOCK10, EPHX2, FANCC, GAD2, GCNT1, GEM, GSG1, HLA-DOA, IDH1, KCND1, MAFF, MCL1, MFHAS1, MICB, NFKB1, PMS2, PRIM1, RCHY1, RGS16, SCUBE2, THBS1, ZFP36

Column: 41467_2024_48953_MOESM6_ESM.xlsx-Table_S3-2-Unnamed_130
Genes (31): ACAA2, ACTG2, BIRC5, CASQ1, CCND1, CD96, CHCHD10, DCTN4, DFFA, EIF2S2, FHL2, FMO1, FOXN3, FOXO3, GPC1, ISG20, KPNA2, LAMP2, LOX, MED24, NIBAN1, NLRP3, OPN3, PAPSS2, PHKG2, PICALM, PLG, PRDM1, PRNP, RCAN1, SLC30A3

Column: 41467_2024_48953_MOESM6_ESM.xlsx-Table_S3-2-Unnamed_131
Genes (32): ACAA1, ADRA2C, ATOH8, BCAP31, CASQ2, CDH1, CDH11, CNN2, DNAJC15, EIF2S1, FABP2, FOS, FSCN1, GLMN, GPC3, HAS1, ISG20, ITGB3, KIF22, MAP2K3, MINPP1, MYD88, NDC80, NDRG1, NR4A2, POLD4, PRSS23, RELN, STX4, TGIF2, TNNI3, TRAF1

Column: 41467_2024_48953_MOESM6_ESM.xlsx-Table_S3-2-Unnamed_132
Genes (31): ACLY, ATP6V1H, CCNA2, CCND2, COL6A3, CREG1, CRIP2, EFNA1, EFNA3, F2R, GPC4, HADHB, HOPX, HSD17B2, IGFBP5, LDLR, MAP3K11, MGMT, MYF6, NHERF4, NOS1, NUP153, PERP, POLB, RXRA, SELP, SH2B3, SRI, TFDP2, UPK3B, WFS1

Column: 41467_2024_48953_MOESM6_ESM.xlsx-Table_S3-2-Unnamed_133
Genes (29): ADRA2B, CCND3, CDC42EP2, CISH, CKAP4, COL6A2, COX11, CPN1, FLNB, GCLC, GOT1, GPC3, GUK1, IDH1, IFNGR1, INHBA, KIF5C, MXD1, NASP, NEFH, NR4A2, PVALB, QDPR, SIRPA, SOD2, SUCLA2, SYNE1, TFDP1, XAF1

Column: 41467_2024_48953_MOESM6_ESM.xlsx-Table_S3-2-Unnamed_134
Genes (31): ALDH1A1, BIRC2, BUB1, CCNA1, CDC42EP1, COX10, CTPS1, CYBB, GAL, GCH1, IFNAR2, IGFBP1, IGFBP4, KIF2A, LSM7, LY86, M6PR, MAFF, MATN2, MYOM1, NRTN, NUCLEOLIN, POLR2A, PPFIA4, PTEN, RAB40C, RBBP8, RCL1, REEP6, SPP1, THBD

Column: 41467_2024_48953_MOESM6_ESM.xlsx-Table_S3-2-Unnamed_135
Genes (31): APEX1, BCKDHA, BGN, BIRC5, CCND2, CD274, CLVS1, DNAJA1, EIF2S1, EIF2S2, FBN1, FGF16, GCKR, HADH, IGFBP1, IGFBP3, INHBB, KIF2A, KIF2C, MICB, MYOM2, PFKFB1, PIK3CD, POLD1, RAC1, REEP5, SELE, SELP, SYNJ1, UBA2, YRDC

Column: 41467_2024_48953_MOESM6_ESM.xlsx-Table_S3-2-Unnamed_136
Genes (30): BIRC3, BNIP3L, CD99, CDC34, DLD, EPHX1, ERH, F2, FYN, GDNF, GNB2, HSPA9, ICA1, LGALS3BP, LHX9, MATN3, MKRN1, MMS22L, MXD1, NFKB1, NHERF1, NOTCH1, OPN3, PFKFB3, POLR2C, RNF19B, TRAF1, TRAF2, TROAP, VCL

Column: 41467_2024_48953_MOESM6_ESM.xlsx-Table_S3-2-Unnamed_137
Genes (31): ACLY, AK1, ALDH9A1, BMP2K, CARTPT, CD151, CDH13, COL6A1, EIF4G2, FBN2, GPX4, IGFBP3, IGFBP4, IL7R, INHBA, IRS2, KIF2C, LAMB3, MED24, MRPS31, MXD1, NOTCH2, OLR1, PAN2, PERP, SEC61A1, SOD1, SPPL2A, TLX1, TST, WFS1

Column: 41467_2024_48953_MOESM6_ESM.xlsx-Table_S3-2-Unnamed_138
Genes (31): AMACR, AP4B1, B3GALT6, CDH16, CISH, COPA, COPB2, CSF2RB, DARS1, DCN, DOCK4, FABP1, FOSB, GCLM, GNB4, KIF18B, LPL, MAFB, MBL2, MMP2, MNAT1, NDUFC2, PFKFB3, PHB1, PHLDA3, POLR2D, PSEN2, QDPR, REEP1, RND3, SELL

Column: 41467_2024_48953_MOESM6_ESM.xlsx-Table_S3-2-Unnamed_139
Genes (29): AK2, AK3, BLVRB, CCNE1, CD8B, CUL1, DDX60, DIAPH3, DNMBP, EPHX1, ESR1, FGF2, FGFR3, FH, GCLC, IRS2, MSN, NDUFC1, NMUR1, NOTCH2, NOTCH4, NR3C1, PGF, PGR, POLD3, PXN, SELL, SOD2, STIL

Column: 41467_2024_48953_MOESM6_ESM.xlsx-Table_S3-2-Unnamed_140
Genes (30): ACADVL, ADD3, BCAT1, BCL2L1, BIRC5, BLVRA, BLVRB, CALCB, CD8A, COX7A1, CUL5, CYB5A, DNAJA1, DOCK4, EEF1B2, F2R, GPR87, IFNAR1, IGFBP4, ITGA3, MAFF, NTM, PGD, PIM1, POLR2E, SLC2A3, TUBGCP2, TYRO3, UBC, YRDC

Column: 41467_2024_48953_MOESM6_ESM.xlsx-Table_S3-2-Unnamed_141
Genes (30): AK4, ATP6V1D, BCAT1, BIRC3, CUL3, CYP4A22, DRC1, DYRK2, FCMR, FEN1, G3BP1, G3BP2, GCLC, HTRA1, IDH2, IL7R, INHBB, ISG20, ITGA2, KCNE2, KIF2C, MYL6B, NARF, NDUFS8, PLAU, POLR2F, SIPA1L1, TUBGCP3, WEE1, XCL1

Column: 41467_2024_48953_MOESM6_ESM.xlsx-Table_S3-2-Unnamed_142
Genes (28): ARHGAP4, CACNA1H, CALCRL, CPB1, CUL1, CYC1, DDAH2, DNAJC12, DOCK9, EFNA1, EIF2AK2, EIF4G3, ELOA, FGF2, GUCY1B1, H2AX, HCCS, IL7R, MXD1, NDUFS7, PIM3, RNASEH2A, SHROOM2, SLC26A2, SLC2A1, SLC2A6, TOGARAM1, XIAP

Column: 41467_2024_48953_MOESM6_ESM.xlsx-Table_S3-2-Unnamed_143
Genes (29): ALDH3A1, ARHGAP5, C5AR1, CDKN1C, CLSTN3, CNN3, COL11A1, CYC1, CYP4F11, EFNA3, FAM162A, HSD17B11, HTRA2, IFNAR2, INSIG1, MMP9, MXD3, NDUFS6, PDS5B, PLAU, POLR2G, PSEN1, RFC4, SAT1, SLC2A3, TAPBP, TRAF4, TXNIP, WWC1

Column: 41467_2024_48953_MOESM6_ESM.xlsx-Table_S3-2-Unnamed_144
Genes (29): ACAA2, AGER, ALAS1, BAG1, BAIAP2, BCAT1, CCNB2, CHAF1A, DDIT3, DNMT1, DYRK3, ETS2, FYN, HSD17B10, IL13RA1, IRF1, KMT2D, LOX, NDUFS4, NHERF1, PLAT, POLR2H, PROCR, PSEN1, SLC2A1, SLC2A3, TGM2, UROD, VBP1

Column: 41467_2024_48953_MOESM6_ESM.xlsx-Table_S3-2-Unnamed_145
Genes (29): AK2, AK4, ANKZF1, BLVRB, BPHL, CCNB2, CDH13, ETS1, FURIN, HADH, IGFBP7, IL18RAP, IRS4, ISG20, KIF3C, MARK3, MINDY1, NCBP2, NCF4, NDUFS3, NFKBIA, NR4A1, PARVA, PFKFB3, POLL, RGS4, RORA, VCPIP1, VDAC2

Column: 41467_2024_48953_MOESM6_ESM.xlsx-Table_S3-2-Unnamed_146
Genes (28): ALDH3A2, ARL3, BCKDHA, CACNA1F, CBX3, CEBPG, CORO1A, CSF2RA, FGF13, FN3K, G3BP1, GFPT1, GLIPR1, GPR83, GPX3, IL7, IRS2, KIF3B, LY75, NDUFS2, PDS5B, PLCB2, POLR2I, PTS, RASA1, RASGRP1, REG1A, SNN

Column: 41467_2024_48953_MOESM6_ESM.xlsx-Table_S3-2-Unnamed_147
Genes (29): CAV3, CCNA1, CD44, CHMP1A, CYCS, DAPP1, ECD, EFEMP2, EIF2AK1, FASLG, GPX3, GSTT2, IGF1R, IL6, IPO7, ISG20L2, LTC4S, MXD4, NCBP1, NEK2, PIM1, PMEPA1, POLR2J, RGS1, SLC2A1, TGM1, TMEM100, VCAN, WIZ

Column: 41467_2024_48953_MOESM6_ESM.xlsx-Table_S3-2-Unnamed_148
Genes (29): ABL1, ACO2, ASNS, CALD1, CCNB2, CDK8, CDKN1B, CLEC5A, CRYZ, DDX21, DLG5, ETS1, ETS2, FGF9, HSPA5, IGF1R, JAGN1, MMP8, NAV2, NEK2, OAS2, PA2G4, POLR2K, RAD9A, SLC2A3, SNN, TGM2, TM7SF2, TNFRSF9

Column: 41467_2024_48953_MOESM6_ESM.xlsx-Table_S3-2-Unnamed_149
Genes (29): ABL1, ACTA1, AK4, ATP5MC1, BTBD3, GLIPR2, GPX4, HMGCL, IL18RAP, IRF4, KCNIP2, MARK4, MDM2, MERTK, MSC, MYH1, NDP, NDUFS1, PAICS, PGR, PMEPA1, PPP2R5B, RAD23B, REV3L, RHOBTB3, RNASEL, SLC38A3, TCHH, VTN

Column: 41467_2024_48953_MOESM6_ESM.xlsx-Table_S3-2-Unnamed_150
Genes (29): ANGPT1, ARRB2, CDKN1A, CYB5A, CYP2C18, DR1, EBP, EDIL3, HSPA5, IRF5, MCEE, MYH2, NAP1L1, NOTCH1, PCSK1N, PIK3CB, POLH, PRODH, RAD23A, RFC2, RNASEH2A, SAC3D1, SCN9A, SIT1, SLC25A4, SLC2A5, TGM2, TIPARP, TNFRSF9

Column: 41467_2024_48953_MOESM6_ESM.xlsx-Table_S3-2-Unnamed_151
Genes (28): ACTA1, AK1, BMP1, CBX5, CDADC1, CDK4, CLCN2, COQ9, EFHD1, ETS1, FGFR3, HACL1, HAX1, HSPA8, ITGA5, KCNIP3, LAMB3, NSDHL, OAS3, PLPPR4, RASGRP1, ROS1, SLC25A3, SPTB, SRD5A1, SRGN, SUN2, TNFRSF8

Column: 41467_2024_48953_MOESM6_ESM.xlsx-Table_S3-2-Unnamed_152
Genes (28): ACADM, ARFGEF1, ARL2BP, BLVRB, CALCR, CBX1, CBX8, CDK2, COQ5, CTNNB1, CYP2J2, EIF5A, GALK1, GFPT2, HSPA13, HTR1D, IRF2, ITGA5, ITGA9, MMP1, MT3, MYH3, NDUFB8, PSPH, RFC3, RORA, TNFRSF9, TRIAP1

Column: 41467_2024_48953_MOESM6_ESM.xlsx-Table_S3-2-Unnamed_153
Genes (27): ABCC2, ACADL, ACTR3, APOA4, CFLAR, COQ3, EIF2AK2, GALNT1, GALNT3, HTR1B, IRF8, LPIN1, MCM4, MMP2, NDUFB7, NF2, PIM1, PODXL, PPP1R2, RAD23B, RFC1, SAT1, SLC20A1, SLC26A2, TGM2, TSPO2, VCAN

Column: 41467_2024_48953_MOESM6_ESM.xlsx-Table_S3-2-Unnamed_154
Genes (28): ABCB7, ABCC3, AMBN, ARAP3, BAG1, BCL6, BDNF, CYB5B, ELF3, FAM162A, GNA15, HMGA1, HYAL2, IRF1, IRF9, MCM5, MLYCD, MYH4, MYH9, NAB2, PA2G4, PEG3, RPS3A, TAPBP, TM7SF3, TNFRSF4, TNIP1, TRIM58

Column: 41467_2024_48953_MOESM6_ESM.xlsx-Table_S3-2-Unnamed_155
Genes (28): ACOX1, ADD1, ADORA2B, ALDH3B1, ARL3, DHPS, ETF1, GFPT2, GNAO1, GPX7, HAGH, HSPA9, IL6, IRF1, IRF7, MDH1, MMP9, NAP1L1, NDUFB6, NF1, PIM1, POLR2H, POU2F1, SESN1, SHROOM1, SMC1A, SSTR4, TNFRSF1B

Column: 41467_2024_48953_MOESM6_ESM.xlsx-Table_S3-2-Unnamed_156
Genes (28): ACTR2, ACVR2A, AIFM3, ANKZF1, ATG4A, BAK1, CDK1, CUL4A, GPX4, HMGA1, ITGA2, LCP2, MCM6, MMP3, MYH9, NDUFB5, NDUFS3, NFKBIA, PCBD1, PECAM1, PIK3CA, PMAIP1, PYCR1, SHROOM2, SLC2A8, TAPBP, WNT16, ZMAT3

Column: 41467_2024_48953_MOESM6_ESM.xlsx-Table_S3-2-Unnamed_157
Genes (27): ACADS, ACVR2A, B4GALT1, BMP2, CALCR, CDC42BPA, EIF4E3, ETV1, FAM162A, FBP2, HSPA5, IFNB1, IL5, IRF1, IRF2, ITGA2, ITGA7, MCM7, MGAT1, NDUFB4, NFKBIZ, NPC1, NUP50, SMC1A, SYBU, TIPARP, TOP1

Column: 41467_2024_48953_MOESM6_ESM.xlsx-Table_S3-2-Unnamed_158
Genes (27): ACO2, ARL4A, BAG1, BID, CLCA2, ETV4, GALK2, HMGCS1, HSPA5, IDH3B, IFNG, IL2, IL6, IRF7, LPIN2, MCM2, MYH7, NAP1L2, NDUFB3, NFKBIA, NLGN2, POLA2, SLC37A1, SMC1A, TGFBR3, TNFRSF1A, TSPO

Column: 41467_2024_48953_MOESM6_ESM.xlsx-Table_S3-2-Unnamed_159
Genes (26): ABCC5, ALDH3B1, ARL4A, B4GALT4, CAV1, CXCL9, CYB5A, ESPL1, ETFDH, IL4, IL6, KDM4B, LCP2, MAGIX, MEIS2, MFAP5, MMP9, MYH8, NEFH, NFE2L1, NLGN3, RASA1, SLC25A3, TNFRSF1B, TNIP2, TXNRD1

Column: 41467_2024_48953_MOESM6_ESM.xlsx-Table_S3-2-Unnamed_160
Genes (26): ADORA2B, ASNS, B4GALT1, BCL6, CDK4, CPM, CYP26A1, ETV4, GRHPR, HMGCS2, HOOK3, IL7, ITGB1BP2, NCAM1, NDUFB2, RBL1, RTN3, SHC1, SPTAN1, TIPARP, TNFAIP6, TNFRSF21, TNRC6B, VCAN, VDR, YWHAE

Column: 41467_2024_48953_MOESM6_ESM.xlsx-Table_S3-2-Unnamed_161
Genes (26): ACOX3, ACTA2, ARPP21, BCL3, BID, BMP2, BRMS1L, CAV1, ESPL1, ETV5, FCGR2B, FECH, GAL3ST1, GALK1, GPX2, HSPA4, HSPB8, IRF7, L3MBTL4, MEIS1, NAV2, NDUFB1, NRXN2, PSMD14, TNFAIP3, YWHAG

Column: 41467_2024_48953_MOESM6_ESM.xlsx-Table_S3-2-Unnamed_162
Genes (22): ABCB6, ACOX2, APAF1, B4GALT2, CPQ, ELF1, GLO1, HSPB2, IL6, ITGAE, LCP2, MCM4, MYH7, NFKBIE, NLRC5, PIK3R3, RASA2, RHOT1, SFPQ, SLC25A1, SORD, TNFRSF1B

Column: 41467_2024_48953_MOESM6_ESM.xlsx-Table_S3-2-Unnamed_163
Genes (25): ABCB6, ACOX1, ADORA2B, BMP2, BMPR1B, CXCL8, DAB2, DHCR24, ELF3, ELF4, ESPL1, GMPS, IRF4, LAMC2, MCM5, MYH9, NDUFB7, NFE2L2, ORC2, OSGIN1, PIK3R5, RABEP1, RHOT2, SYNGR2, TNFAIP2

Column: 41467_2024_48953_MOESM6_ESM.xlsx-Table_S3-2-Unnamed_164
Genes (24): ABCB8, ADAR, ADRA1B, B4GALT1, BMP1, CASP7, CDK1, CDK4, CHPT1, CXCL9, DNAJC1, HMMR, IL3RA, IL9, IRF8, LCP1, MB, MYH9, NFKBIB, RAP1GAP, SHOX2, TNFAIP3, TPRKB, YWHAQ

Column: 41467_2024_48953_MOESM6_ESM.xlsx-Table_S3-2-Unnamed_165
Genes (25): ACO2, BCL2, CASP8, CHPT1, COL7A1, CPE, CXCL1, ERBB3, ESRP2, GTF3C5, H2BC12, HS2ST1, HSPB8, IRF4, IRF8, MCM4, MCM6, MOSPD1, NF1, NFAT5, PGK1, PTPN14, TNFAIP6, TRO, UQCRFS1

Column: 41467_2024_48953_MOESM6_ESM.xlsx-Table_S3-2-Unnamed_166
Genes (24): ACOX2, AGPAT4, ATG4B, BAIAP2, BCL2, BCL3, BDKRB2, CASP7, COX4I1, DCTPP1, DHRS7B, DPP4, EIF4H, ETF1, FBP1, HK2, IFNG, MCM7, MDK, NPY4R, PIK3R5, TMBIM6, TNFAIP8, ZNF639

Column: 41467_2024_48953_MOESM6_ESM.xlsx-Table_S3-2-Unnamed_167
Genes (24): AGPAT3, BCL2A1, BCL3, CA2, CALB2, CASP4, CPE, CXCL6, CXCL8, DOCK2, EIF4E, FBP1, FUT8, IRF6, IRF8, KCNK5, MAST3, MCM5, MCM7, NDUFA9, PDLIM7, PSMG1, SP1, TMEM45A
